Gene lists read by software from the paper's tables and supplementary files (Rummagene). Names were converted to human gene symbols, whatever the organism studied; row order is not kept.

Genes (16): ACTA2 CDH11 CDH2 COL1A1 CXCL8 FN1 FOXF1 GAPDH HPRT1 IL6 MMP1 MMP2 SERPINE1 TNC VEGFA VIM
Column: DataSheet1.docx-2-Target_gene

Paper: PMC12887705
